Paper: PMC9589253
Source: Rummagene, which extracts columns of genes from supplementary tables. Genes are given as human symbols even where the study used another organism, and not in the table's order.

Column: fcell-10-969020.nxml--Target
Caption: 2014. A list of previously discussed CAR-T related clinical trials are presented below in **Table 1**  Information of CAR-T Immunotherapy clinical trial mentionedCD19CD138MUC16CA-IXmTORHER2
Genes (5): CA9, CD19, ERBB2, MUC16, SDC1
